Paper: PMC12386999
Source: Rummagene, which extracts columns of genes from supplementary tables. Genes are given as human symbols even where the study used another organism, and not in the table's order.

Column: jcdd-12-00281.nxml-Table_1-Gene
Genes (25): ADAM23, ALDH2, ANGPTL4, APOE, ARHGEF10, ATP2B1, BNC2, CENPQ, F11, FOXC1, FURIN, GRIA1, GRK5, HDAC9, HOXC4, HTRA1, LDLR, PCSK9, PHACTR1, PITX2, PLPP3, SH3PXD2A, SORT1, TOMM40, ZFHX3
